Source: Rummagene, which extracts columns of genes from supplementary tables. Genes are given as human symbols even where the study used another organism, and not in the table's order.

Genes (35): ERICH3, GIPR, JMY, IL7R, PPP1R3B, TLR4, TBX15, HHAT, LNPEP, LRP5, DLG3, ZNF268, PPARGC1B, ADCYAP1, ZNF45, NEUROD1, CCM2, FCRL3, VPS11, AMH, MUC1, HDLBP, MRPL53, SLC4A5, KDM6A, OR6C4, ADRA1A, FCRL5, SYT8, ERAP1, ARFGAP2, TEKT1, INPP5A, BRD8, CLSTN3
Column: v1.xml-Table_3-p_value

Paper: PMC2680141
